Paper: PMC8486213 (part 5 of 18)
Gene lists read by software from the paper's tables and supplementary files (Rummagene). Names were converted to human gene symbols, whatever the organism studied; row order is not kept.

Column: CAS-112-4377-s001.xlsx-Supplementary_Table_8-Unnamed_23
Caption: Research [JFCR]. Clinical information of samples analyzed in this study is shown in Table **[Link]**  Supplementary Material  Click here for additional data file
Genes (549): ABCC1, ABCG2, ACAA1, ACP5, ACSM3, ACVR1B, ADCY2, ADH1C, ADORA2A, ADRA1B, ADRA1D, ADRB1, AGPAT3, AGRN, AGXT, AHCYL1, AK1, AKT1, AKT2, AKT3, ALCAM, ALDH1A3, ALDH3A2, ALDH7A1, ALDH9A1, ALDOC, ALG10B, ALG12, ALG5, AMBN, AP1B1, AP1M1, AP1S2, AP3M1, AP4B1, APP, AQP9, ARHGEF12, ARHGEF3, ARPC3, ARRB2, ASAH1, ASB5, ATF6, ATIC, ATP12A, ATP1A4, ATP1B4, ATP2B2, ATP2C1, ATP5F1B, ATP6V0A4, ATP6V1E1, ATP6V1E2, ATP6V1F, ATP8B1, AXIN1, B3GAT3, B3GNT4, B4GALT2, B4GALT4, B4GALT7, BCKDHB, BLOC1S1, BMP1, BMPR1A, BNIP2, BRAF, BRPF3, BUB3, C1GALT1C1, C4A, C9, CA13, CACNA1D, CALD1, CALM1, CALM2, CASP3, CBS, CCL2, CCL25, CCT3, CCT6A, CCT7, CD3D, CD40, CD86, CDC14A, CDC16, CDC27, CDC42EP2, CDK1, CDKN1B, CDKN2C, CENPA, CER1, CHRNA3, CHRNB4, CHRNE, CLDN12, CLDN19, CLDN7, CLOCK, CLTC, COL3A1, COL4A5, COL7A1, COL8A2, COL9A2, COX8C, CPD, CPSF3, CSH1, CSPG4, CSTF1, CSTF3, CTH, CTNNB1, CTSH, CXCL14, CXCR1, CYP11B2, CYP1B1, CYP2A6, CYP2C19, CYP2D6, CYP3A7, CYP4A11, CYSLTR1, DAGLA, DCAF11, DCTN1, DCTN2, DCTN5, DDX6, DEFB104A, DEFB115, DEFB124, DEGS1, DERA, DKK4, DLD, DNMT3A, DPP4, DPYSL4, DTX2, DUSP16, DUSP7, DYNC1H1, E2F1, EGFR, EGR3, EIF4A1, EIF4A3, EIF5A2, EMD, ESRRA, ETF1, EXOSC1, EXOSC2, EXOSC4, EXT2, FAM162A, FANCG, FAU, FBXO27, FGF1, FGF10, FGF19, FGF20, FGFR2, FGFR3, FH, FLNB, FLT4, FMO2, FMO3, FN1, FOXO3, FOXO4, FURIN, FZD9, GAB1, GABRG3, GALNT12, GAMT, GART, GCG, GDNF, GGCT, GK2, GLP1R, GM2A, GNA11, GNA13, GNAI1, GNAZ, GNB3, GNB4, GNG10, GNG13, GNG2, GNG7, GNG8, GNGT1, GNGT2, GPC1, GPD1L, GRB14, GRB2, GRIN2B, GTF2B, GTF2E2, GTF2H4, GTF3C3, GUCY1A1, H2AC4, H2AC8, H2BC3, H3-4, H4C15, H4C9, HACD2, HACL1, HDAC1, HDAC2, HDAC8, HEPH, HEXA, HEXB, HK2, HLA-A, HLA-DQA2, HLA-DRB5, HLA-F, HLA-G, HMGB1, HMOX1, HRH3, HS6ST2, HSD11B2, HSD17B4, HSD17B7, HSD3B7, HSPA1B, HTR1A, ICA1, IDH1, IFNA13, IFNA17, IFNA2, IFNA21, IFNA6, IKBKB, IKBKG, IL7R, IRAK1, IRF7, IRF8, IRS2, ISYNA1, ITGA1, ITGA3, ITGA7, ITGB1, ITPR2, JAK1, JAK2, JUN, KAT2A, KCND1, KCNJ11, KDM1A, KIF2C, KLB, KLC4, KPNA1, KRAS, L3MBTL1, LAP3, LIN52, LMNA, LPL, LRP2, LSM1, MAP2K1, MAP3K1, MAPK10, MAPK11, MAPK12, MAPK13, MAPK3, MAPK8, MAPRE1, MAT2B, MBOAT1, MCM5, MCM6, MCM7, MDM2, MECOM, MEF2D, MGST2, MLST8, MOV10, MPL, MRE11, MT-CO1, MT-CO2, MT-ND1, MTMR4, MUC19, MYC, MYH15, MYLK, MYO6, NAA11, NASP, NCF2, NCOA1, NCOR1, NCSTN, NDUFA1, NELFE, NEU3, NEUROD1, NFKB1, NFKBIB, NINL, NME4, NOD1, NOS1, NR4A1, NR4A2, NRAS, NRIP1, NT5E, NUP107, NUP37, NUP42, NUP43, OLR1, OR10AD1, OR4N5, ORC4, ORC5, ORC6, P2RX7, PABPN1, PAK1, PAK2, PC, PCNA, PDE1A, PDE6B, PDK1, PDPK1, PDX1, PGAM2, PGM1, PIGQ, PIGX, PIK3CA, PIK3CG, PIK3R1, PIK3R2, PIK3R6, PIKFYVE, PIP4K2B, PLA2G10, PLA2G2A, PLA2G2C, PLA2G2F, PLA2G4C, PLA2G5, PLA2G7, PLCB2, PLTP, PNLIP, POLD1, POLD2, POLE2, POLR1C, POLR1D, POLR2A, POLR2B, POLR2F, POLR2G, POLR2H, POLR2I, POLR2J, POLR3A, POMC, POT1, PPP2CA, PPP2CB, PPP2R1A, PPP2R1B, PRDM2, PRIM2, PRKAR2A, PRKCA, PRKCD, PRL, PRNP, PROKR2, PSMA3, PSMA4, PSMA7, PSMB1, PSMB10, PSMB3, PSMB4, PSMB5, PSMB6, PSMB7, PSMB8, PSMB9, PSMC1, PSMC2, PSME4, PTEN, PTH1R, PTK2, PVR, PYGB, RAB23, RAC2, RACGAP1, RAD23B, RAD9A, RAE1, RAG2, RALA, RASA1, RASGRF1, RASGRP3, RBL2, RBM17, RFC2, RFC4, RFC5, RLN3, ROBO3, ROCK1, RPA4, RPL10A, RPS2, RPS27A, RPS6KA3, RPS6KB1, RPS6KB2, RPS7, RRM2, RXFP2, RXRA, SARS2, SAT1, SCIN, SDC2, SEC11A, SEC13, SEC61A1, SEMA3G, SERPINC1, SGPP2, SH3GL2, SHC1, SIAH1, SIGLEC1, SLC13A5, SLC16A10, SLC18A1, SLC18A2, SLC26A1, SLC2A1, SLC2A3, SLC35C1, SLC6A12, SLC6A15, SLC9A8, SMPD2, SMS, SNAPC1, SNAPC4, SOS1, SP110, SPCS2, SPIRE1, SPTBN2, SRSF1, SRSF3, SRXN1, STAM, STAT3, STAT5A, SUPT5H, TAAR1, TAF1B, TAS2R1, TBK1, TFDP1, TFPI, TGFA, TGIF1, THEM4, TIMM10, TJP2, TMBIM6, TNFSF11, TNNT1, TNRC6C, TPBG, TPM2, TPR, TRAF6, TRIM25, TRMT11, TST, TUBB, TUBB2A, TUBB3, TYK2, UBA52, UBE2D1, UBE2D4, UBE2E3, UBE2L3, UCK1, UGT1A1, UGT2B11, UGT2B4, ULBP3, USP1, VEGFA, VHL, VLDLR, WARS2, WASF1, WDR74, XPC, XPO5, XRCC5, XRCC6, YARS1, YIPF6, YKT6, ZNF460

Column: CAS-112-4377-s001.xlsx-Supplementary_Table_8-Unnamed_24
Caption: Research [JFCR]. Clinical information of samples analyzed in this study is shown in Table **[Link]**  Supplementary Material  Click here for additional data file
Genes (533): A2M, AANAT, ABCB1, ABCC4, ACAD8, ACOX2, ACTN4, ADCY4, ADH4, ADORA2A, ADRA1A, ADRA1B, ADRA2A, AGMAT, AGPAT4, AHCYL2, AIMP1, AK5, AKR1B1, AKT1, AKT2, AKT3, ALAS1, ALDH3A2, ALDH3B1, ALDH7A1, ALG9, ALKBH3, ANAPC10, ANXA13, AP1M1, AP2B1, AP2M1, AP3B1, APH1B, APOA5, ARHGEF18, ARPC1B, ASB17, ASB6, ASMT, ASS1, ATP1B1, ATP2B3, ATP6V0A2, ATP6V0B, ATP6V0D1, ATP6V1G1, AVP, AXIN2, B3GAT2, B3GNT7, BAX, BNIP3L, BRAF, BRF1, BRIP1, BTRC, BYSL, C4BPA, C7, C9, CA9, CACNA1E, CACNB2, CADM1, CALM1, CALM2, CALM3, CASP6, CBL, CCNB1, CCND1, CCNH, CCR1, CCR9, CCT4, CD3E, CD79A, CDC20, CDC27, CDK1, CDKN2A, CENPA, CENPC, CENPE, CENPN, CEP164, CHP2, CHRM1, CHRNA4, CHRND, CHRNG, CHST1, CLDN10, COL4A1, COL5A1, COL9A1, COL9A3, COX7B, CRAT, CREB1, CSF3R, CSNK1A1, CSTF2, CTBP1, CTDP1, CTH, CTNNA1, CTNNB1, CTNND1, CTSK, CXCR2, CYP11B1, CYP2C8, CYP2E1, CYP3A7, CYP46A1, CYP4B1, CYP7A1, CYSLTR1, DARS2, DCP1A, DDIT3, DEFB116, DEFB125, DEFB127, DES, DGAT1, DGKE, DHFR, DHX9, DNAJC6, DPP4, DRAP1, DYNC1I2, E2F2, EDNRB, EFNA5, EIF4A2, ELK1, ENPP7, ERBB2, EREG, ERMAP, ETS2, EXO1, EXOSC5, EXOSC7, EXOSC9, FAU, FCGR3A, FGF1, FGF2, FGF22, FGFR1, FGFR2, FGFR4, FNTA, FOS, FURIN, G6PD, GABRR1, GAD2, GALNT18, GALNT2, GFRA1, GJC2, GLRA1, GLUL, GMNN, GMPPB, GNA14, GNAI2, GNAS, GNB1, GNG10, GNG12, GNG13, GNG2, GNG3, GNGT1, GNGT2, GPAT4, GPC2, GRB2, GRB7, GRIP2, GRK2, GSS, GSTM3, GSTO1, GTF2E1, GTF2F1, GUCY1B1, GXYLT1, H2AC14, H2AC18, H2AC7, H3-3A, HAO2, HDAC2, HEXA, HEXB, HEY1, HEYL, HIF1A, HIPK2, HK3, HLA-DQB1, HLA-E, HMGB1, HMGB2, HMOX2, HNRNPUL1, HRAS, HSD11B1, HSPA2, HSPA8, HTR1B, IAPP, ICAM1, IDH1, IDI2, IFIH1, IFNA14, IFNA21, IFNA4, IFNA6, IFNA7, IFNG, IKBKB, IL12A, IL12B, IL1A, IL1B, IL23A, INCENP, INPP5J, INS, IRAK2, ITGA2B, ITGA4, ITGA5, ITGB1, ITGB2, ITPR3, JAK3, KAT2B, KCNB1, KCND2, KCNG2, KCNJ12, KIF3B, KLK1, KMT5B, KPNB1, LAMA1, LCK, LDHAL6B, LFNG, LGMN, LMNB1, LOXL2, LPCAT1, LPIN1, LSM10, LSM3, MAML1, MAP2K1, MAP2K2, MAP2K6, MAP3K7, MAPK1, MAPK11, MAPK13, MAPK8, MAVS, MCM5, MCM6, MCM7, MDH1, MDM2, ME1, MED31, MED8, MGST1, MGST3, MLST8, MME, MMP9, MNAT1, MOCOS, MON2, MRI1, MSH4, MSH6, MT-ATP6, MT-CO1, MT-CO2, MT-ND2, MTAP, MTTP, MUS81, MYL12A, NADK, NCAM1, NCBP2, NCF4, NCOR1, NDST3, NEB, NECTIN1, NELFB, NEU1, NFKBIA, NFKBIB, NGF, NKX2-2, NLRX1, NME1, NME1-NME2, NMS, NNT, NOP14, NPAS2, NQO1, NRAS, NT5C1A, NUDT21, NUP155, NUP210, NUP35, NUP37, NUP43, NUP54, NUP85, OASL, OR10A7, OR2L3, ORC3, ORC5, PAK6, PALB2, PATL1, PCK1, PDE1B, PDGFA, PDK2, PDPK1, PEDS1-UBE2V1, PF4, PGK1, PGR, PHLPP1, PIGA, PIGM, PIK3CA, PIK3CB, PIK3R1, PIK3R2, PIP5K1B, PIPOX, PLA2G2D, PLA2G2F, PLA2G4A, PLA2G6, PLCB2, PLCB3, PLG, PLPP1, PNP, POLD2, POLE, POLR1C, POLR2A, POLR2B, POLR2C, POLR2G, POLR2H, POLR2I, POLR2J, POLR2K, POLR3G, PPP2CB, PPP2R1A, PPP2R1B, PPP2R2A, PRKAR2B, PRKCD, PRKCG, PRKCQ, PRKG1, PRKX, PRLR, PRPF38B, PRSS3, PSMA4, PSMA5, PSMB1, PSMB10, PSMB2, PSMB4, PSMB5, PSMB6, PSMB7, PSMB8, PSMB9, PSMC1, PSMC2, PSMC3, PSME4, PSPH, PTGS2, PTPN6, PYGB, PYGM, QTGAL, RAC2, RAC3, RAD17, RAG1, RALB, RANBP2, RAPGEF1, RAPGEF4, RASGRF2, RB1, RCOR1, RDH11, RELA, RFC2, RFC3, RFC5, RIPK2, ROCK1, RPA1, RPA4, RPL26L1, RPS27A, RPS3, RPS6KA5, RPS8, RPSA, RRAS, RXRA, SCG3, SCIN, SDC1, SDC4, SEC23A, SIAH2, SIRPA, SLC15A4, SLC16A1, SLC18A2, SLC18A3, SLC22A7, SLC25A10, SLC28A3, SLC2A2, SLC39A3, SLC7A1, SLC7A10, SLC7A8, SLC9A3, SMAD4, SMARCD3, SMURF2, SNAP23, SNAPC2, SNX5, SOCS1, SOCS2, SOS1, SPP1, SRC, SRP72, SRSF2, SRSF4, SSBP1, ST3GAL3, ST6GAL1, STAT5A, STT3B, SULT1A4, SUMF1, TAB2, TACR1, TAF1A, TAF7, TALDO1, TARBP2, TARP, TARS3, TBK1, TBP, TCEA1, TCF4, TCF7, TFF1, TGS1, TIMM9, TINF2, TNF, TNFRSF17, TNFRSF1B, TNRC6C, TOGARAM1, TP53, TP53I3, TPM3, TPO, TRAT1, TSPAN1, TUBB2B, TULP2, UBE2E1, UBE2N, UBOX5, UGT1A1, UGT2A3, UGT2B17, VAV1, VBP1, VPS25, VPS37A, VWF, WARS1, WNT4, ZFYVE16, ZFYVE9, ZYX

Column: CAS-112-4377-s001.xlsx-Supplementary_Table_8-Unnamed_25
Caption: Research [JFCR]. Clinical information of samples analyzed in this study is shown in Table **[Link]**  Supplementary Material  Click here for additional data file
Genes (520): ABCB11, ABCC5, ACACB, ACSM4, ACTA2, ACTN4, ACTR3, ADAD1, ADAM8, ADCY3, ADCY4, ADCY9, ADH4, ADIPOR1, ADORA2B, ADRA1A, ADRA2B, AEN, AGXT, AK2, AKR1C3, AKT1, AKT2, AKT3, ALDH7A1, ALG10, AMPD1, AP1G1, AP2S1, APBB1IP, APC, APOB, APP, AQP1, AQP8, ARFGEF2, ARPC3, ARSK, ASB11, ASB7, ATF6, ATP4A, ATP6V0D1, ATP6V1F, ATP6V1G2, AZGP1, B3GALT2, B3GNT8, B4GALT2, B4GALT4, B4GALT6, BAD, BATF3, BCL2A1, BCO1, BET1L, BMP1, BRAF, BST2, C1QB, C3AR1, C4BPB, CACNA1B, CACNB3, CALM2, CALM3, CALML5, CAMK2A, CASC3, CASP1, CBS, CCDC88A, CCL14, CCL2, CCNH, CCR2, CCR9, CCT2, CD207, CD247, CD3D, CD3G, CDA, CDC23, CDC27, CDC6, CDK1, CENPC, CERS2, CETN2, CGA, CHRM2, CHRNA5, CHRNE, CLASP1, CLDN14, CLDN8, COL10A1, COL4A2, COL5A2, COL6A2, COL9A2, CPSF2, CR1, CREB3L2, CRK, CSF2, CSK, CSNK1G2, CSTF1, CSTF3, CTBP2, CTF1, CTH, CTNNA1, CTNNB1, CTSL, CTSZ, CUL2, CX3CR1, CXCL10, CYP2A13, CYP2B6, CYP2C9, CYP2F1, CYP7A1, DAO, DAPK2, DCN, DCPS, DDB1, DDX11, DEFB119, DEFB128, DEFB129, DEGS1, DGKD, DIRAS3, DKK1, DLAT, DNAJB11, DOCK9, E2F1, E2F3, ECHS1, ECI1, EEF1E1, EGLN3, EIF2AK1, EIF4B, ELOC, EMD, ERBB2, ERBB3, ERBIN, EVL, EXOSC2, EXTL1, EZR, FAAP100, FABP1, FAT1, FCGR3A, FEN1, FGA, FGF2, FGF23, FGF3, FGFR1, FGFR3, FGFR4, FMO3, GABRR2, GALNT3, GATA4, GBP6, GFRA2, GGPS1, GJD2, GLRA2, GLYCTK, GMPPA, GNAO1, GNB1, GNB2, GNB4, GNG2, GNG4, GNG8, GNGT1, GNGT2, GNS, GOT1, GPAM, GPLD1, GRB10, GRB2, GRIN2C, GRK2, GSK3A, GSN, GSTA1, GSTM2, GTF2A1, GTF2E2, GTF2F2, GTF2H1, GTF3C2, GUCY1A2, GUSB, GXYLT2, H2AC20, H2AC6, H2AX, H3-3B, HES1, HEY2, HGF, HGS, HIPK2, HK1, HK2, HLA-A, HLA-DMB, HLA-DPB1, HLA-DQA1, HLA-G, HNRNPA3, HS3ST5, HS6ST1, HSD17B11, HSD17B6, HSPD1, HSPG2, HTR1D, IARS2, ICAM2, IFIH1, IFITM3, IFNA16, IFNA5, IFNA7, IFNB1, IFNGR1, IGF2R, IKBKB, IKBKE, IL11RA, IL1A, IL1B, INPP5K, IRAK1, IRF3, ITGA11, ITGA7, ITGB3, JUN, KCNB1, KCND3, KCNJ14, KIF23, KIF4A, KIFC3, KIR2DS5, KLHL9, KLKB1, KNL1, KPNA1, KPNA2, LAMP3, LARS1, LDHAL6B, LEFTY1, LRRC41, LTF, LYN, MAN1A2, MANEA, MAP2K1, MAP2K2, MAPK1, MAPK13, MAPK14, MAPK3, MAPK9, MAPKAPK2, MAPRE1, MAPT, MAT2B, MCM7, MDC1, MDM4, ME2, MEF2A, MGLL, MGST3, MNAT1, MSH5, MT-ATP8, MT-CO2, MT-CO3, MT-ND3, MTOR, MUC16, MYH14, MYOZ1, NECTIN2, NEFM, NELFE, NEU2, NFKBIA, NFKBIE, NGFR, NHERF2, NIT2, NKX6-1, NLRC5, NME2, NNMT, NOS2, NOTCH2, NR5A2, NRTN, NT5E, NTRK1, NUMB, NUP188, NUP205, NUP214, NUP85, NUP93, OR4K14, OR4K17, ORAI1, OXSR1, P4HB, PAOX, PAX4, PCK1, PCK2, PCNA, PDGFRB, PDK3, PELI2, PEX19, PEX6, PF4V1, PFN1, PGF, PGM1, PHLPP1, PIGS, PIK3CA, PIK3CB, PIK3CD, PIK3R2, PIKFYVE, PIP4K2B, PIWIL4, PLA2G12A, PLA2G12B, PLA2G2A, PLA2G2E, PLA2G4A, PLCB3, PLCD3, PLCG2, PLPP1, PLPP2, PMAIP1, PNPO, POLA1, POLA2, POLE, POLE2, POLR2B, POLR2C, POLR2D, POLR2H, POLR2I, POLR2J, POLR2K, POLR2L, POLR3B, POMC, PPARA, PPARGC1A, PPP2R1A, PPP2R5D, PRF1, PRG2, PRKACA, PRKCA, PRKCG, PRKG2, PRKX, PRSS1, PRSS2, PSEN1, PSMA5, PSMA6, PSMB10, PSMB2, PSMB3, PSMB5, PSMB6, PSMB7, PSMB8, PSMB9, PSMC1, PSMC2, PSMC3, PSMC4, PSMD2, PTK2, PYGM, RALGDS, RAN, RASGRP3, RB1, RBL1, RELN, RFC2, RFC3, RFC4, RHOA, RPA1, RPA2, RPL3, RPS16, RPS3A, RPS6KA1, RPS6KB1, RPS6KB2, RPS9, RRAS, RTN1, RXRB, SCD, SDC2, SDHD, SEMA3F, SERPINA10, SERPINE1, SHC1, SKI, SKP1, SLC16A8, SLC17A7, SLC22A2, SLC24A4, SLC2A3, SLC34A3, SLC39A2, SLC44A1, SLC7A11, SLC7A2, SLC7A9, SLCO2A1, SLIT1, SMAD3, SMC1B, SMN1, SNAPC3, SNCAIP, SOCS3, SOS2, SPN, SRD5A1, SREBF2, SRGAP2, SRP68, SRSF1, SRSF3, SRSF5, STAT5B, STAT6, SUCLG1, SUCLG2, SUV39H1, SYCP3, SYK, TAB2, TACR2, TAP1, TAS2R16, TBL1X, TCF3, TFDP1, TFF3, TGS1, THOC1, THY1, TIMM8B, TOP3A, TPI1, TPM2, TPM4, TRAM1, TSC2, TST, TUBA1A, U2AF2, UBA52, UCP1, UGT1A3, UGT1A4, UGT2B11, USP11, VKORC1, WASF3, WNT10A, WNT9B, XPO1, XRN1, YES1, YWHAB, ZCCHC7, ZIM3, ZNF143

Column: CAS-112-4377-s001.xlsx-Supplementary_Table_8-Unnamed_26
Caption: Research [JFCR]. Clinical information of samples analyzed in this study is shown in Table **[Link]**  Supplementary Material  Click here for additional data file
Genes (501): AAAS, ABCA12, ABCC3, ABCD3, ABHD2, ABHD5, ACOX2, ACSL1, ACTG1, ADCY3, ADH5, AGT, AK4, AKAP10, AKT1, AKT2, AKT3, ALDH3B2, ALDH9A1, ALDOA, ALG10, ALG2, ALG6, ALOX12B, AMPD2, ANGPTL4, AP2M1, APAF1, APP, APPL1, AQP1, AQP2, ARF1, ARHGEF4, ARSJ, ASB5, ASB8, ASH1L, ATG7, ATP4B, ATP5PD, ATP6V0A4, ATP6V1F, ATP6V1G1, AXIN2, B3GALT1, B4GALT3, B4GALT5, BHLHE40, BHLHE41, BID, BIRC2, BLNK, BRAF, BSG, C1QA, C5, C8G, CADM1, CALM1, CALM3, CAMK2B, CASP2, CASP3, CBL, CCL15, CCL3L3, CCNC, CCR3, CD19, CD1D, CD247, CD3E, CD4, CD59, CD81, CDC16, CDC20, CDC25A, CDC42, CDH24, CDK4, CETN2, CFL1, CGA, CHMP7, CHRNA7, CHRNG, CHST13, CLDN19, CLDN20, CLDN4, CLDN6, CLTA, CLTCL1, CNOT7, CNTN6, COL11A1, COL4A3, COL6A1, COL9A3, COX5B, COX7B, CPOX, CRAT, CRH, CRMP1, CSNK1E, CSTF2, CTBP2, CTNND1, CTSA, CTSV, CUBN, CYCS, CYP2B6, CYP2J2, CYP8B1, DAD1, DBH, DCP2, DECR1, DEFB121, DEFB130A, DGKA, DGKI, DIS3, DLD, DLK1, DNAJC8, DOCK2, DSC2, E2F1, E2F3, E2F5, EGR1, EIF4E, ELOB, ELOVL5, ENO1, ERBB3, ERO1A, EXOSC4, EXTL2, F11, F11R, F12, FAAP24, FAT4, FBXO5, FCGR2A, FGF18, FGF3, FGF4, FGFR2, FKBP14, FKBP4, FLT1, FOS, FOXO1, FTCD, GAA, GAB1, GABBR2, GALNT17, GCG, GFER, GINS2, GJA9, GLRB, GLRX2, GMPR2, GNA14, GNA15, GNAI1, GNAQ, GNB2, GNB3, GNG12, GNG2, GNG5, GNG8, GNGT2, GOT1, GPC4, GRB2, GRIA2, GRK2, GSK3A, GSTA2, GSTA3, GSTM5, GTF2A2, GTF2F1, GTF2H1, H2AC4, H2AC8, H2AZ1, H3C15, HEXA, HK1, HLA-DMA, HLA-DQA1, HLA-G, HMGCS2, HRAS, HRG, HS2ST1, HSD17B7, HSP90AA1, HSPG2, HTR1E, HYAL1, HYOU1, ICAM3, IFI44L, IFNA6, IFNA8, IFNGR2, IKBKB, IL1R1, IL2, INPP5K, IQGAP1, IRAK1, IRAK2, IRF7, ITGA11, ITGA3, ITGA5, ITGAV, ITGB3BP, ITPR2, KCNC2, KCNF1, KCNJ15, KCNJ2, KCNQ1, KHSRP, KIF15, KIF2A, KLF10, KPNA3, KPNB1, KRAS, LDHA, LGALS3BP, LONP2, LPL, LYZ, MAP2K1, MAP2K2, MAP2K6, MAP3K7, MAPK1, MAPK10, MAPK13, MAPK14, MAPK3, MAPKAP1, MAPKAPK3, MAT2A, MCCC1, MCM7, MDM2, MEF2A, MEF2C, MEST, MLYCD, MT-CYB, MT-ND4, MTMR4, MTOR, MUC21, MYC, MYLK, NAB2, NADSYN1, NBN, NCOR2, NCSTN, NEIL3, NEUROG3, NFKB1, NFKB2, NINL, NME3, NODAL, NOTCH3, NPY5R, NRAS, NRG1, NUMB, NUP133, NUP214, NUP58, NUP62, OGDHL, OR2L8, OR4L1, ORC6, P4HA1, PAK1, PAK6, PC, PCYT2, PDE10A, PDE5A, PDK4, PDPK1, PDX1, PELI1, PER1, PFDN1, PFKFB1, PFN2, PI4KA, PIDD1, PIGC, PIGL, PIK3CA, PIK3R1, PIK3R3, PIK3R5, PIK3R6, PIKFYVE, PKLR, PLA2G10, PLA2G12A, PLA2G2A, PLCB2, PLD3, PLK4, PLPP2, PLPP3, PLRG1, PNLIP, POFUT1, POLD3, POLE, POLE2, POLR1C, POLR2A, POLR2C, POLR2D, POLR2E, POLR2I, POLR2J, POLR2K, POLR2L, POLR3C, POLR3GL, POLR3H, PPARD, PPM1D, PPOX, PPP1R15A, PPP1R1B, PPP2R1B, PRCP, PREX1, PRKACB, PRKCD, PRKCZ, PRNP, PRSS2, PSEN2, PSMA6, PSMA7, PSMB10, PSMB3, PSMB4, PSMB6, PSMB7, PSMB8, PSMB9, PSMC1, PSMC2, PSMC3, PSMC4, PSMC5, PSMD3, PTGS1, PTGS2, PTH2, PTK2, PYCR1, PYGL, RAB11B, RAD54B, RAP1A, RAPGEF3, RARS2, RBBP4, RBL1, RBPJ, RBX1, REG1A, RFC3, RFC4, RFC5, RHOB, RHOQ, RICTOR, RIGI, RNASE3, RNF135, ROCK1, ROCK2, RPA2, RPA3, RPL10A, RPL27, RPL3L, RPS10, RPS4X, RPS6KA2, RPSA, RXRG, RYR1, SARDH, SCNN1A, SDC3, SEC11A, SEC61A2, SERP1, SGPP1, SH3D19, SKA1, SKIL, SKP1, SKP2, SLC17A6, SLC17A8, SLC22A1, SLC27A5, SLC2A4, SLC2A8, SLC38A3, SLC43A2, SLC44A4, SLC7A5, SLCO1A2, SLCO2A1, SLIT3, SLPI, SMAD3, SMN2, SMUG1, SNAP25, SNAPC4, SOD1, SOS1, SPHK1, SRD5A2, SRSF4, SRSF6, ST6GALNAC2, ST8SIA2, STEAP3, STK11, STX18, SUCLG1, SYCP1, SYNJ1, SYT13, TAF6L, TAS2R4, TBL1X, TCF12, TCF7, TCP1, TERF2IP, TGFB2, TICAM2, TK2, TKTL1, TLN1, TMED2, TNC, TNFSF10, TP53, TRAF2, TSC1, TUBB1, TUBB2A, UBE2C, UBR5, UGT1A10, UGT2A3, UGT2B15, UGT2B17, UQCRQ, VARS1, VAV2, VIM, VPS37D, WNT9A, YIPF6, ZFPM2, ZNF354B

Column: CAS-112-4377-s001.xlsx-Supplementary_Table_8-Unnamed_27
Caption: Research [JFCR]. Clinical information of samples analyzed in this study is shown in Table **[Link]**  Supplementary Material  Click here for additional data file
Genes (486): AAAS, ABAT, ABCG1, ABCG4, ACAN, ACSS2, ACTR2, ADAR, ADCY2, ADCY3, ADCY8, ADCY9, ADH5, AGT, AGTR1, AKT1, AKT2, AKT3, ALDH1B1, ALDH3A2, ALDH4A1, ALDH9A1, ALDOC, ALG11, AMDHD1, AMN, AMPD3, AMT, AP2A1, AP2S1, AQP2, AQP3, ARF1, ARHGAP45, ARHGEF11, ARHGEF3, ARIH2, ARNT, ARPC2, ARRB2, ASB6, ASB9, ASS1, ATM, ATP11C, ATP1A1, ATP6V0A4, ATP8A2, ATR, B2M, B4GALT2, B4GALT4, B4GALT7, BAD, BIRC5, BLOC1S3, BMP2, BMP8A, BORCS8, BUB3, C6, CACNA1C, CADM3, CALCB, CALM2, CAMK2D, CASP3, CASP4, CASP5, CASP6, CASP7, CBLB, CBX5, CCDC12, CCKAR, CCL14, CCL27, CCL28, CCNT1, CCR4, CD4, CD80, CD8B, CDC27, CENPP, CH25H, CHMP4C, CHRM3, CHST2, CHSY3, CLDN15, CLDN2, CLTC, CLTCL1, CMKLR1, CNOT2, CNOT4, COL10A1, COL11A2, COL4A4, COL5A1, COL6A2, COP1, COQ2, COX8C, CR2, CRHR2, CSRP3, CSTF3, CTBP1, CTNNA1, CTNNBIP1, CTSL, CTSO, CXCL1, CXCL9, CYP11A1, CYP2A13, CYP2C19, CYP3A4, DCTN2, DDOST, DDX4, DEFB123, DEFB132, DGKA, DGKB, DOHH, DPM1, DSG2, EHHADH, EIF2S1, EIF4A1, EIF4G1, ELOA, ELOVL1, ERBB4, ERCC1, ERCC2, ERCC5, EXOC3, EXTL3, F13A1, FBXW11, FCGR2B, FCGR3A, FEN1, FGF17, FGF20, FGF4, FGF5, FGFR1, FGFR4, FLNC, FOXO3, FTH1, FYN, GAB1, GALNT1, GALNTL6, GAS2, GCGR, GNAI2, GNAS, GNB3, GNB4, GNG12, GNG3, GNG7, GNPAT, GOSR1, GPAT2, GPC5, GRB2, GRIN2D, GRK2, GSK3A, GSTA1, GSTA3, GSTM1, GSTM3, GSTO1, GTF2B, GTF2F2, GTF2H2, H2AC18, H2AC7, H2BC13, H2BC5, HERPUD1, HEXB, HK3, HLA-DPA1, HLA-G, HMOX2, HRAS, HSPA5, HSPA8, HTR1F, IBSP, ICAM4, IFITM3, IFNA10, IFNA7, IKBKB, IKBKE, IKZF1, IL1A, IL1RAP, IL24, IL4, IMPA1, IPO5, IRF1, ITGA3, ITGB2, ITPR3, JAG2, JUN, KAT2A, KCNG1, KCNJ16, KCNJ3, KCNK18, KCNS3, KDM3A, KIR3DL1, KMO, KPNA1, KPNA4, KRAS, LAMC1, LAMC2, LDHA, LDHAL6A, LPCAT3, LY96, MAP2K1, MAP2K2, MAP3K1, MAP3K7, MAPK14, MAPK3, MAPKAPK2, MCM2, MCM6, MCOLN1, MDH2, MDM2, MED15, MED19, MEF2C, MFGE8, MMP25, MPP1, MS4A1, MT-CO1, MT-ND1, MT-ND4L, MTMR1, MTOR, MTR, MTX2, MYD88, MYH9, NAGS, NAPG, NCBP2, NCR1, NDST1, NDUFA2, NDUFA6, NECTIN4, NEU4, NEURL1, NFKB1, NFKBIA, NFKBIE, NLRC4, NOD2, NOP2, NOTCH4, NR4A1, NUDC, NUP107, NUP35, NUP62, NUTM1, OR4D2, ORC1, ORC6, PAG1, PAK2, PANK4, PARD6A, PARS2, PAX6, PAX8, PC, PCBD1, PCNA, PDE10A, PDP1, PDPK1, PECAM1, PEX11B, PEX11G, PFAS, PFDN2, PFKFB2, PFKP, PGLYRP1, PGM1, PI4KB, PIGB, PIK3CA, PIK3CB, PIK3R2, PIK3R3, PIK3R5, PIP5K1A, PITPNB, PLA2G2C, PLA2G4A, PLA2G4B, PLA2G5, PLCB3, PLCD4, PLTP, POLA1, POLA2, POLD1, POLD3, POLE2, POLR1C, POLR2D, POLR2E, POLR2F, POLR2J, POLR2K, POLR2L, POLR3C, POLR3F, POM121, POMC, PPARA, PPARG, PPARGC1A, PPP2R3B, PPP2R5D, PRKACG, PRKAG2, PRKCA, PRKCE, PRKG2, PRKX, PROC, PRSS1, PSMA7, PSMB1, PSMB10, PSMB4, PSMB5, PSMB7, PSMB8, PSMB9, PSMC1, PSMC2, PSMC3, PSMC4, PSMC5, PSMC6, PSPN, PTGER2, PTPN1, PYGL, RAB27A, RAC1, RAC3, RBBP7, RBL2, RFC4, RFC5, RFXANK, RHOA, RHOC, RIT2, ROBO3, RPA1, RPA3, RPL26L1, RPL4, RPS11, RPS17, RPS27A, RPS4Y1, RPS6KA1, RPS6KA3, RPS6KA4, RPS6KA6, RPSA, RRP9, S100B, SAR1B, SAT1, SATB1, SCGN, SCNN1G, SDC3, SEC61G, SEH1L, SETD1B, SH3KBP1, SLC11A1, SLC14A2, SLC1A1, SLC1A2, SLC24A2, SLC27A2, SLC27A4, SLC35A2, SLC38A1, SLC40A1, SLC44A3, SLC7A1, SLC7A5, SMAD1, SMAD3, SMAD4, SMPD3, SNRPB, SOS1, SP1, SPHK1, SRC, SRSF5, SRSF7, SSB, ST8SIA1, ST8SIA6, STAR, STX1A, STX4, SUCLA2, TARBP2, TAX1BP1, TBL1XR1, TCAP, TCF7, TCF7L2, TDG, TERT, TGFA, TGFB1, THBD, THBS2, TICAM1, TLE1, TPM1, TPM3, TPR, TRAF6, TSC1, TUBB, TUBB6, TYMS, UBE3A, UGT1A1, UGT1A8, UGT2A3, UGT2B11, ULK2, VARS2, VASP, VPS37D, VPS45, VWF, WIPI1, WNT1, WRAP53, XAB2, XRCC6, ZC3H12A, ZFYVE9, ZMYM2, ZNF641

Column: CAS-112-4377-s001.xlsx-Supplementary_Table_8-Unnamed_28
Caption: Research [JFCR]. Clinical information of samples analyzed in this study is shown in Table **[Link]**  Supplementary Material  Click here for additional data file
Genes (483): A2M, AARS2, ABCB4, ABCB9, ABCG5, ACACA, ACOX3, ACTG1, ACTN1, ACTN2, ADAM12, ADCY1, ADIPOQ, AGL, AGRN, AGTR2, AIRE, AKT1, AKT2, ALDH18A1, ALDH3A2, ALDOB, ALG8, AP2A1, AP2A2, AP2M1, APEX2, APH1A, APOA1, AQP3, AQP4, ARG1, ARHGAP4, ARHGAP8, ARRB1, ASB7, ASPA, ATF1, ATF3, ATG12, ATP2A1, ATP6V0A2, ATP8B1, B3GNT2, B3GNT7, B4GALT3, BAD, BBC3, BCAR1, BCL2, BEX3, BOC, BRAF, BTG1, C1QC, C7, C8B, CAB39, CAD, CADM2, CALM1, CALM3, CALML5, CANT1, CASP3, CASP8, CAV1, CBS, CCKBR, CCL27, CCND1, CCND3, CCNG2, CCNT2, CCR5, CCT6A, CD19, CD22, CD28, CDC20, CDC42, CDC45, CDH1, CDK1, CDT1, CENPK, CEP164, CGA, CHDH, CHP2, CHRM5, CHRNB2, CHSY1, CLASP1, CLDN1, CLDN14, CNOT3, CNOT7, CNTROB, COL11A1, COL12A1, COL16A1, COL4A5, COL4A6, COL6A3, COX7A1, CREB1, CTNNA1, CTNNB1, CTSB, CTSS, CUL2, CXCL12, CYP11B1, CYP2C8, CYP3A5, CYP7B1, DAAM2, DAB2, DBI, DBT, DDX60, DEFB103A, DEFB124, DENND5A, DGKB, DGKG, DGKQ, DHX9, DLAT, DMD, DNALI1, DNER, DOT1L, DPM2, DVL3, ECHS1, EIF3B, EIF4A2, ELAVL1, ENG, ENO1, ENPP7, ERCC3, EREG, ERN1, EXOSC7, F11, FBP2, FCGR2B, FDFT1, FES, FGD4, FGF1, FGF14, FGF20, FGF22, FGF23, FGF5, FGF6, FGGY, FLNB, FLT3, FOXO4, FURIN, GAB2, GADD45A, GALNTL5, GALT, GCNT1, GFRA4, GIP, GJA10, GLA, GLIPR1, GLRX, GLRX5, GNAI1, GNAI3, GNB1, GNB3, GNB4, GNG10, GNG12, GNG13, GNG2, GNG3, GNG4, GNG8, GPBAR1, GPI, GRAP2, GRB7, GSK3B, GSTA2, GSTA4, GTF2E1, GTF2F1, GTF2H1, GTF2H3, H2AC20, H2AX, H2BC15, H2BC3, H4C15, HCN1, HCST, HDGF, HEMK1, HES5, HEYL, HLA-DPB1, HLA-DQA2, HLA-DRA, HMGCS1, HNF1A, HRAS, HS3ST4, HSD3B1, HSPB1, HTR2A, HTR3A, ICAM1, IDH1, IDS, IFI6, IFNA13, IFNA17, IFNA8, IGF2R, IKBKB, IL12B, IL1RN, IL5, IMPA2, INPP4B, IQGAP3, IRAK1, IRF1, IRF2, IRS2, ISG20, ITGA2B, ITGA3, ITGA5, ITGAL, ITPKA, ITPR2, ITPR3, JAK1, KCNH1, KCNJ4, KCNMB1, KHSRP, KIR3DL2, KL, KPNA5, KPNB1, LAMA1, LCLAT1, LGMN, LIG1, LIN9, LONP2, LPIN3, LRP1B, LSM11, LTBR, MAD2L1, MAFF, MAGOHB, MAML2, MAP2K2, MAP2K3, MAP2K4, MAP3K14, MAPK1, MAPK13, MAPK3, MAPK7, MAPKAP1, MAPRE1, MARS2, MCM10, MCM3, MDM2, MED1, MEF2A, MGLL, MLF1, MMP11, MMP15, MNAT1, MT-ND2, MT-ND5, MUC2, MYC, MYD88, MYL12A, MYL6, MYO18A, NCK1, NCK2, NCOA3, NDUFA3, NDUFAB1, NEFH, NEK2, NELFA, NMU, NOP56, NPPA, NR4A1, NUCLEOLIN, NUDC, NUMB, NUP153, NUP35, NUP37, OR11G2, OR7D4, ORC1, ORC2, ORC3, P2RY12, PAFAH1B2, PCCB, PDCD1, PDPK1, PDPR, PEDS1-UBE2V1, PELI3, PERP, PFDN4, PFKFB3, PHLPP1, PICK1, PIK3CB, PIK3CD, PIK3R5, PIP4K2A, PKLR, PLA2G2A, PLA2G2F, PLCB4, PLIN1, PLK4, POLD1, POLD2, POLR2A, POLR2D, POLR2E, POLR2F, POLR2G, POLR2K, POLR2L, POLR3G, PPAN, PPAT, PPM1L, PPP2R5B, PRKACA, PRKAR1A, PRKCD, PRKCG, PROS1, PROZ, PSENEN, PSMA1, PSMB1, PSMB10, PSMB2, PSMB5, PSMB6, PSMB8, PSMB9, PSMC1, PSMC2, PSMC3, PSMC4, PSMC5, PSMC6, PSMD1, PTEN, PTGER4, RAC1, RAC2, RAC3, RAE1, RANBP2, RAP1A, RASGRF1, RB1, RBCK1, REEP5, RETSAT, RFC5, RFK, RHOG, RICTOR, RIT1, RPA1, RPA2, RPL10A, RPL13A, RPL26, RPL5, RPS12, RPS5, RPS6KA2, RPS6KA5, RPS6KB2, RRAS, RUVBL1, SCARB1, SCT, SDHA, SEC24B, SEH1L, SEMA3B, SGPL1, SHC2, SLC17A5, SLC1A2, SLC25A4, SLC35B4, SLC35D2, SLC6A19, SLC6A5, SLC7A3, SMPD4, SNAP25, SNRNP200, SNRPD1, SOD2, SOS1, SPRED1, SQSTM1, SRC, SRD5A3, SRSF6, ST3GAL2, STAT5A, STIP1, STT3A, STXBP1, SUCLA2, SUPT5H, TBP, TCF7, TCF7L2, TF, TFDP1, TFRC, TIMM21, TIMP1, TLE2, TLN1, TMX1, TNFRSF1A, TOP3B, TRIM25, TRIO, TSC2, TUBA1C, UBE2F, UBE2G2, UBE2R2, UCHL5, UGT1A3, UGT1A4, UGT1A7, UGT2A3, UGT2B10, UGT2B11, VAV2, VEGFA, VPS28, VPS4B, WNT9B, WWTR1, ZBTB32, ZNF543

Column: CAS-112-4377-s001.xlsx-Supplementary_Table_8-Unnamed_29
Caption: Research [JFCR]. Clinical information of samples analyzed in this study is shown in Table **[Link]**  Supplementary Material  Click here for additional data file
Genes (455): ABCA1, ABCA2, ABCG1, ABCG8, ABL1, ACACB, ACER1, ACSL5, ADAM17, ADCY3, ADCYAP1, ADH1A, ADH4, ADORA2A, ADRB1, AGO1, AKAP5, AKT1, AKT2, ALDH2, ALDH5A1, ALDH7A1, ALG2, ALOX12, AMACR, AMPD1, AP1B1, AP2A1, AP2A2, AP2B1, AP2S1, APC, APLNR, AQP4, ARF1, ARFGAP1, ARHGAP30, ARHGDIA, ARHGEF12, ARIH1, ARRB1, ARSI, ARSK, ASB15, ASB8, ATF1, ATP1A3, ATP2A1, ATP2A2, ATP6V0A2, ATP6V0D2, ATP6V0E2, ATP7A, ATP9B, AVP, B4GALT2, B4GALT6, BANF1, BCL2L1, BCL2L13, BRAF, C8A, CAB39L, CACNA1C, CACNA2D3, CADM1, CALM2, CALML5, CAMK4, CAMP, CARS1, CASP9, CBS, CCL15, CCR6, CCT6A, CCT8, CD22, CD226, CD28, CD79A, CD79B, CDC27, CDC42, CDC45, CDC7, CDO1, CELSR1, CERS5, CFTR, CHAT, CHMP2B, CHRNB3, CLDN9, CLU, CNOT4, CNTN2, COL11A2, COL13A1, COL5A1, COL9A1, COP1, COX7A2, COX8A, CSF2RA, CSTF1, CTLA4, CTNND1, CTSK, CUBN, CXXC1, CYP11B2, CYP2C9, CYP3A7, CYP4A11, DBNL, DCP1A, DDC, DEFB107B, DEFB125, DGKG, DGKH, DHCR24, DHPS, DMD, EIF2AK3, EIF4E, ELMO1, ENO1, ERCC1, ERCC6, ETNK2, EXTL3, FASLG, FEN1, FGF17, FGF19, FGF2, FGF20, FGF22, FGF6, FGF7, FHL2, FMOD, FOXO4, GADD45G, GBP2, GINS4, GLP1R, GMPR, GNAI2, GNAL, GNB2, GNB4, GNE, GNG11, GNG12, GNG2, GNG4, GNG5, GNG8, GPER1, GRB2, GRIA1, GSPT2, GSR, GSTM1, GTF2E2, GTF2H2, GTF2H4, H2AZ1, H2BC14, H3-3A, HELZ2, HIBCH, HLA-DPB1, HLA-DQA1, HLA-DRB4, HRAS, HS3ST3B1, HSPA1A, HSPA8, HTR2B, ICAM2, IDH1, IDH2, IDUA, IFNA10, IFNA14, IGFBP3, IKBKB, IL10, IL12A, IL2, IRAK2, IRF2, IRF3, ITGA11, ITGA7, ITGAL, ITGB1, ITGB7, ITIH5, ITPA, ITPKB, JAG2, JAK2, JAM2, KAT2B, KCNA1, KCNH2, KCNJ5, KCNK9, KIF4A, KIF4B, KRAS, LAMB2, LAP3, LCMT1, LDHA, LFNG, LGALS3BP, LIF, LIG3, LIMK1, LMAN1, LMNA, LPCAT4, LRP1, LSM2, MAGOH, MAP2K1, MAPK1, MAPK12, MAPK3, MAPK8, MAPRE1, MAT1A, MDH1, MDM2, MED8, MEF2A, MEF2C, MMP10, MMP11, MT-ND3, MT-ND6, MTMR7, MTOR, MUC4, MX1, MYH14, MYO5B, NCR2, NDUFA1, NECTIN3, NELFE, NF1, NF2, NFAT5, NFATC4, NFKB2, NFKBIA, NMU, NNMT, NOD2, NOP56, NOS1, NPFFR2, NPY1R, NR4A2, NRAS, NSD2, NTSR1, NUP42, NUP85, OCRL, ODAM, OR11L1, OR7G1, ORC2, ORC4, PAFAH1B1, PAM, PDP2, PDPK1, PF4, PFDN5, PFKFB4, PFKP, PI4K2B, PIAS2, PIGR, PIK3R1, PIK3R5, PIP5K1A, PKM, PLA2G12B, PLA2G2D, PLA2G4A, PLA2G4E, PLA2G5, PLK4, PLTP, POLA2, POLD2, POLE, POLR1D, POLR2B, POLR2C, POLR2F, POLR2G, POLR2H, POLR2L, POLR3B, POLR3F, PPARA, PPCDC, PRIM1, PRKACA, PRKACB, PRKAR1B, PRKX, PSAP, PSENEN, PSMA2, PSMB10, PSMB2, PSMB3, PSMB6, PSMB7, PSMB9, PSMC1, PSMC2, PSMC3, PSMC4, PSMC5, PSMC6, PSMD1, PSMD14, PSMD2, PSME4, PTEN, PTK2, PTTG1, RAC1, RAE1, RAF1, RAP1B, RAPGEF1, RARA, RASGRF2, RBP2, RFT1, RNASEH2A, RNMT, RPA1, RPA2, RPA3, RPA4, RPL24, RPL26L1, RPL6, RPS13, RPS27A, RPS6, RPS6KA1, RPS6KA3, RUNX1, RXRA, S100A10, S100A4, SAT1, SCTR, SF3B3, SH2B1, SHH, SIKE1, SKP1, SLC10A6, SLC1A3, SLC24A5, SLC25A1, SLC25A4, SLC25A5, SLC2A1, SLC2A2, SLC2A4, SLC31A1, SLC43A1, SLC5A6, SLC7A7, SLIT2, SMAD2, SMAD4, SMG1, SNRPD2, SPRR3, SQSTM1, SRC, SRSF1, SRSF7, SSBP1, ST3GAL1, STAG1, STAG2, STXBP1, SUCLG1, SYK, SYNJ1, TAB1, TBL1XR1, TCF7, TCF7L2, TEKT2, TENT4A, TEX12, TEX15, TFPI, TFRC, TGIF1, THY1, TIMP2, TKFC, TLE3, TLR5, TMOD1, TNFRSF1A, TPI1, TRIB3, TRIM24, TRIM33, TRPC3, TSPAN5, TUBG2, TXNIP, UBE2G1, UBE2L6, UBE2N, UBE2T, UGT1A1, UGT1A4, UGT2B15, UGT2B7, UPF3B, USE1, VAMP2, VEGFD, WARS2, WAS, WNT7A, XBP1, XDH, ZNF143, ZNF441
